Paper: PMC12824011
Gene lists read by software from the paper's tables and supplementary files (Rummagene). Names were converted to human gene symbols, whatever the organism studied; row order is not kept.

Column: fphar-16-1723072.nxml-TABLE_2-Target
Genes (15): ALDH1A1, ANGPTL1, AOC3, AUNIP, CILP, CNN1, CXCL3, DES, FABP4, GLDN, GREM2, MAD2L1, MCM2, MELK, NFE2L3

Column: fphar-16-1723072.nxml-TABLE_3-Gene_symbol
Genes (6): AUNIP, CXCL3, MAD2L1, MCM2, MELK, NFE2L3

Column: fphar-16-1723072.nxml-TABLE_4-Gene_symbol
Genes (8): ALDH1A1, ANGPTL1, AOC3, CILP, CNN1, DES, GLDN, GREM2
